Paper: PMC11953390
Source: Rummagene, which extracts columns of genes from supplementary tables. Genes are given as human symbols even where the study used another organism, and not in the table's order.

Column: 41598_2025_94761_MOESM1_ESM.xlsx-Table_S2-Table_S2_Instrumental_variables_that_significantly_druggable_genes; 41598_2025_94761_MOESM1_ESM.xlsx-Table_S4-Table_S4_The_result_of_colocalization_analysis
Genes (11): CASP9, CHSY1, CXCR1, PTPN22, CD96, TUBB, DHFR, VAMP8, MYLK4, MAP2K5, KSR1

Column: 41598_2025_94761_MOESM1_ESM.xlsx-Table_S3-Table_S3_The_result_of_MR_analysis_and_sensitivity_analysis_for_CKD
Genes (1979): ADAMTS10, SCN8A, PRR4, ANGPTL6, GPBAR1, CHSY1, FCRL6, ABCC6, TPSD1, IL1RAP, CRTAP, ALDH7A1, PTGER2, CACNB4, KLHL17, MUC16, SPINK2, MCOLN1, HSD3B7, KLHL2, NEK6, APOBEC3G, SELP, CD59, GRIK3, PCSK6, MAPKAPK3, CHRNB2, GPR25, CPT1B, PROZ, EPDR1, SLC5A3, TLR6, NRBP1, CD72, MAPK14, ITGAV, FYN, PDGFA, P3H1, CSF3R, MPO, TGM1, TXN, CD82, SLC19A1, VIPR2, IL16, VN1R1, LILRA6, DNPEP, APEX1, PROCR, FUCA2, STK4, CASP8, PARP1, MMP17, ANXA2, SLC16A1, MAP3K2, MUC4, BPHL, CACNA1A, SLC12A7, GALK1, OCLN, ATG4B, RNASE1, NOTCH1, CD209, SLC6A13, GRM2, DNMT3A, CRY2, DERL1, BTN3A1, ADAM17, CTSB, PTPN1, LIG1, SRPK2, TGFA, TSPO, C5, KLHL20, MAP3K4, ACLY, RSPO4, CD40, PRKCE, MAP4K5, LILRA2, OLFM4, EIF4E, GPR20, VKORC1L1, RPS6KA1, CHRFAM7A, EGLN1, CHI3L1, CYP1B1, RNASE3, PLGLB1, FGFR4, KLRB1, SLC27A1, PTH2R, JAG1, TRPC1, IL4R, GNS, PLCG2, CD164, IGSF8, ASIC3, KLHL24, TXNRD1, ADRB1, KCNN4, IGF1R, GSTT1, CLSTN1, CAMKK2, CD4, HCAR1, MPI, ATP1B3, FST, CD300C, CTSA, FUCA1, VMO1, ATP2C2, PLAUR, PDCD1, FKBP15, HEBP1, STK25, RBBP9, EFTUD2, WNT3, PLK1, CAMK4, PKD2, MAST2, DPP4, GLO1, NCOR2, PDE4B, GPX4, CD300A, CYP2J2, XYLT1, SCD5, C8G, PDE4A, TYMS, RPN2, P2RY12, GREM2, CD33, TSHR, IKBKB, CASP1, LPAR2, AMY2B, RAMP1, SENP7, NAGLU, COL26A1, CD93, SIDT2, LGALS1, MMP11, KBTBD8, TREM1, MAP3K12, KIR3DL2, ESR1, CHST12, TKT, TNFAIP2, TUBA1C, PDE6G, CLK4, EMC10, ABCG2, NOD1, POGLUT1, C1QC, M6PR, ATP2C1, LPL, DNMT1, TTN, TNIK, FCAR, HPSE, GRIK4, GGPS1, DAPK2, PRADC1, PRKCB, ALPL, IL1RN, CARM1, ITGA9, RNASEH1, FBN1, PPAT, FCGBP, S1PR2, VAMP1, RLN1, EIF2AK1, HMOX1, IMPA1, PDCD4, DHFR2, PIP5K1C, HSPB1, GAS6, P4HTM, LILRA4, PDE6H, CA2, GPR65, TGFBR2, ATP1A4, EPOR, SLAMF6, GDF15, RIPK2, NTNG1, KLHL12, CPQ, GABRR2, DRAXIN, SOD2, CD9, CASP7, SLC40A1, TEX14, LIPA, CHRNE, LOXL3, COL17A1, NAALAD2, CRELD2, SORD, CD86, KLHL35, ULK4, WEE1, GRK4, MGAT4A, CALM1, PPIA, GZMH, ASIC1, IL27, RIOK2, SGSH, ITGA2, FFAR2, AMPD3, CX3CR1, FDFT1, BTN3A2, AKT3, STAT1, YWHAG, CD300E, QDPR, LACTB, ALDH9A1, C4A, FKBP1A, CCR1, COL5A2, MGLL, SCNN1D, ADM, ADORA2B, USP47, MSLN, CTSH, SIGLEC9, CCND3, CD44, PTK2B, IL17RA, ANTXR2, TRPV5, CCR5, HLA-DPB1, HSD17B1, ROR2, TPH1, CTBS, MGMT, FZD3, NT5E, SLAMF8, HTR6, HDAC4, ENGASE, PARP4, ITPR2, BMP4, PLA2G15, ARSA, RETN, GZMM, THBS3, NRXN1, TMED9, LYZ, LILRB4, EPHB6, NAPSA, LILRB1, SIGLEC11, AGPAT2, RGS12, CD300LD, HLA-DQA2, HSPH1, RNLS, SOAT2, CYP2D6, MSR1, SRD5A1, LNPEP, CDA, ECM1, SPINT1, ATRAID, SLC12A6, BST1, BRSK1, H1-0, VSIR, VEGFA, CPA3, IFNGR2, EREG, CYP26B1, RXFP2, EDEM2, GFM2, OBSCN, PGLYRP2, CSNK1G1, SLC18A2, ABCA3, MMP1, PAK2, BRCA1, DDR1, IFI30, GRIN3B, VDR, NKTR, CHI3L2, GFPT1, KCNQ5, NECTIN2, NOTCH4, PLA2G7, CD3G, DLK1, PAOX, CCR6, AGA, MME, RPS6KA4, FGFR2, ADGRG1, STK3, GSN, NELL2, SERPINE2, PTGDS, PRSS53, REG4, LYN, EHMT1, CD109, EEF2, PDE9A, KRT18, SBK1, SCN9A, PDE2A, SAE1, PSMA6, CXCL1, ACACB, CXCR6, NDFIP1, STAT5A, LGALS9, IGSF11, SCD, COL27A1, DUSP3, POR, LILRA3, CST7, GPR35, FKBP9, CDKL1, CD163, APAF1, PPP5C, CD163L1, HLA-B, SLC12A3, IDO1, CALCRL, TNFRSF10C, BMP2K, HPX, PSMB1, TFRC, TLR1, SLC67A1, IRAK2, TWSG1, LAMC1, PROC, CHRNB1, MAPK1, GSTO2, PRKCQ, GAPDH, NUAK1, HYAL3, F2RL1, TLR4, MDM2, ACACA, IARS1, PPARG, SERPINB8, GSTM3, ANXA1, PVR, SLC22A4, COL18A1, VIT, NCR3, STK39, FBN2, HLA-DPA1, PTPRJ, SLC9A3, PLA2G12A, ALDH3A2, JAM2, PRCP, TAPBPL, SEMG1, CD180, MGST1, PAM, HLA-DRB5, ACVR2B, FAS, CA6, PRPF4, FKTN, MATN2, FN1, STIM2, H3C2, LRRC4B, CD207, ABCA7, VIPR1, CFD, EMID1, IL17RC, ENTPD1, PEPD, ABCC2, XCR1, TNFRSF10D, COL19A1, CDKN1A, AEBP1, HCK, IL18, CD320, MCOLN2, GUSB, LATS2, SPX, RPS6KA5, VEGFB, HSD17B14, SIK3, CASP9, THNSL2, CSNK1G3, LTBP3, CR1L, MTAP, PLSCR1, ALDH3B1, KISS1R, ELANE, GLP1R, IFIT1, H3C6, NMT1, HDAC10, KLKB1, PRSS1, ENDOU, FGFRL1, LEPR, FURIN, SULT1A2, SOAT1, PPIG, ADAMDEC1, HPGD, STAT3, PRKCD, COL6A2, CD36, SLC24A1, LILRB5, TNXB, CDK19, BIRC3, GANAB, CYP27A1, CNGA4, LAIR2, PHKG2, ITGB5, CHGB, SIRPG, ZP3, OAS1, CHST10, ADAM8, SHISA2, S100A9, NR2C2, CHST13, CISD1, CILP, KLHL7, TIMP3, PKN3, GGT1, KLHL36, LAMA2, TUBG2, FSTL1, MLKL, IL18RAP, CRISPLD2, SLC44A1, EBPL, SLAMF1, TRIO, CELSR3, CHIT1, NRG1, HAGH, BSG, LAMC3, LRRN1, PPIF, ERN1, XBP1, MGAM, KCNA3, RLN2, FCGR2A, HSPG2, SLC11A2, ANGPT2, BMP1, PRKD1, MKNK2, POLB, TUBB6, GPX3, SLC2A5, KLRC1, CDH1, PIGF, PHOSPHO1, ATP7B, KLRD1, S1PR1, CNR2, TEK, FCGR2C, ALOX5AP, PDE8B, IL18R1, ITGA6, FCN1, GART, DPEP3, PRSS22, ANPEP, GZMK, IL18BP, SERPINB1, FMO4, UMPS, FKBP11, ALCAM, GGT5, CYP2U1, ARSG, ITM2B, ITLN1, JAML, MBTPS1, PTPN12, MAN1B1, SLC7A7, ST3GAL1, NISCH, PAK4, DHRS12, ERO1A, SLC28A3, TUBE1, IL40, LRPAP1, SEMA4D, IL1R2, ATP1B2, UCHL1, GALNT1, PLAU, SNRK, CAT, ICMT, CMKLR1, CST3, PDGFD, PON2, LGMN, MGST3, TNFAIP6, CD151, GRN, PI16, NR2F6, STK36, EIF2AK4, SEMA4B, SUCNR1, CSNK2A2, NLGN2, GRIN3A, AMH, NCOA3, CBR3, C1QTNF6, P2RX5, SERPINB9, ADGRE3, AURKC, FCRL5, IL2RA, PDK1, PSMA4, OPN3, SEMA3A, RET, CYP4V2, TRPC6, AXL, GUCY1A1, TUBB4A, CDK13, ALOX15, AGGF1, NENF, CD247, KLRK1, ITGA3, ADAM23, CDK5R1, SLC29A3, ALOX15B, CCR8, GNPTG, CSNK1D, IMPDH1, TXNDC12, COL9A3, CNGA1, TBXAS1, GNLY, TNFSF13, AXIN2, TAFA1, RNASET2, TEC, STK11, PDIA6, DCK, PTK2, LCN8, BTNL8, EPHA1, ENPP2, RIOK3, BCAT1, QSOX1, ALDH1B1, FGF2, MAST4, F13A1, CCR2, FNTB, MCHR1, MAP3K13, TMED1, EFNA1, PTGFRN, AKT1, KDSR, MANBA, MAPKAPK5, ULK1, SERPINI1, HLA-DRA, GPR17, CAMK1D, TSG101, STK32C, MKNK1, SF3B3, NEK1, ST3GAL4, PPT1, TNFRSF10A, APOBEC3A, ERCC5, EPHB2, TAF1A, CDC25B, INHBB, ECRG4, ADAM12, KLHL8, CTSF, SERPINE1, EGLN2, LYG1, SLCO3A1, KIR3DL1, FGFR1, TMIGD2, TNFRSF14, ALDH2, NOS3, KCNT1, ALDH8A1, SLC47A1, IL11RA, DHRS7B, RYR1, LTA, CACNA1H, TGM2, ADORA1, TGFBI, UPK3A, LOXL2, SIGLEC10, CD1E, SLC15A2, PIP4K2B, GAA, CSF2RB, CD101, FCGRT, LAIR1, CELSR2, SIGMAR1, CCL4, TRPV6, H3-3A, MAP3K5, PTGS2, SLC7A5, CAD, TRPM2, OPRL1, IL6R, UPP1, CHUK, LTB4R, SSTR3, PROK2, CDK11B, RNASE2, SIGLEC12, PSAP, COL13A1, KSR1, GPM6A, CLEC11A, P2RY13, DCLK2, DGCR6, CXCL9, CD160, LGALS8, TDP1, S1PR5, CD47, RAF1, CYP4F22, COL10A1, GPNMB, PSMB8, CTSW, PRNP, ABCC5, ITIH2, HLA-DOB, CLEC10A, LY9, IL12RB1, DEFA4, COPA, PRKD3, MAP3K10, IFNL1, WNT11, MR1, CYP2C8, SERPING1, GRK5, HSD17B3, SLPI, POLE, SIGLEC5, CD3D, KDM4C, STAT6, ACVRL1, GALC, PNP, PDE1B, CTRC, CD83, CA13, NUP210, MAN2B1, RPS6KL1, TRAP1, MAP4K1, ACVR1B, COL23A1, ADAMTS13, BCR, ME1, ABCC4, SLC9A1, LINGO2, SLC22A15, RTN3, DNASE1, PDE4D, GFM1, PRRT3, NR2C1, PLAA, ADAM10, SERPINC1, PDF, CLCN1, GPR135, COL11A2, NUCB2, MPZ, LILRA1, CACNA1I, GPC1, LTA4H, GHRL, NAE1, SIK2, IFNG, TNFSF8, MC1R, ABCC10, UGT2B28, VSTM1, DCPS, ACP6, TGM3, POMC, SLC4A1, SLC22A17, INSR, COL4A1, MBNL1, HPD, KHK, PSMB7, CD300LB, UGT2B17, ITGB3, MYO3B, ACTN4, KL, HKDC1, KAT2B, CA11, CAMK1, CDC42, SMPD1, RHD, CDC42BPA, HNMT, SCGB3A2, FGFBP2, CDC42BPB, TUFT1, SMPDL3B, ITGAD, ATP2B4, TNFRSF18, PYGL, UGCG, EDN3, MOK, CD69, RORA, GZMA, RELT, MARK2, PLD1, LGALS3BP, PIP4K2C, IGFBP2, SULT2B1, MAPK3, CDC7, CD7, CHRNA2, CD226, ATIC, ULK2, ADHFE1, UGGT1, PMP22, ITK, LIPN, CYP2S1, SLC6A6, CFH, FBP1, INSL3, COL24A1, CACNB2, CHST11, CTSK, SLC22A5, KALRN, GDF7, LGR4, CREG1, JAM3, FPR3, ENPP5, CXCL8, SFRP2, PRTN3, BMP2, MAPK7, C3AR1, MYLK, MLX, CDCP1, TGFBR3, ST14, ERAP1, SELENOS, CDK12, NAMPT, KLHL30, BRD2, SPOCK2, ADH5, DHODH, PIK3C2A, CAMK2D, ADAMTS6, PSEN2, RTN4, ERBB3, PDGFC, MAP3K11, S100A12, ATG4C, ITGAE, S100A8, LDHA, CCNA1, ALDH5A1, SELL, SCGB1C1, DEFA3, F5, MCOLN3, AGER, CLEC3B, DDO, TRPC3, NAGA, CD274, CAPZA2, FLT4, KIR2DS4, SLC22A1, EXTL2, PSMB11, PLA2G6, ICAM1, LAMA5, AHR, MMP9, C2, COL6A1, SLC6A12, MTOR, LPAR3, NAT1, LMNA, ESM1, LPAR1, FMO5, IL7R, SARAF, PSMB5, BMPR2, TNF, PLA2G4B, CETP, SCP2, EGLN3, NCAM1, SLK, KEAP1, CD300LF, FCER2, TRIB3, TNFSF13B, PRKD2, PTPN2, ABCC3, FCRL1, HLA-G, VCAM1, LGR6, CD14, HLCS, IL21R, CD52, DPP8, DPP7, HBEGF, IL15RA, SPP1, PLTP, BAMBI, KLHL23, GPR68, PHKG1, APH1B, DHRS7, PPP3CA, CXCR2, EFNA5, NECTIN3, CCNE1, CPT1A, CNR1, TYMP, KLF5, WNK2, COLQ, OPN1SW, GYPB, PTPN22, GPR27, PTGES, ILK, AKR1C3, IGFBP3, MAP2K2, CD53, ALOX5, HSPA1B, ADAMTS17, ISG15, B4GALT1, PTPN7, IL10RB, IGLL5, ALDH1A1, GRK3, MAP3K1, COL5A3, KLHL29, ASGR1, OLFML2B, GPR19, PXDN, SPHK1, CTNNB1, ADK, ADRB2, PTPRC, CXCL16, H6PD, SLC7A8, CRB2, ARNT, WNK1, CACNB3, HLA-A, VKORC1, GCK, NBL1, THRA, GSTM2, AZIN1, H4C5, SPINT2, NR1D2, LMCD1, GBA2, CD37, S1PR4, SERPINB6, PCYOX1, CA8, PRKCH, PLBD1, GPR83, SUMF1, VIM, BLM, LTBP2, LRRK1, SQLE, RB1, DAGLB, GSTCD, ZAP70, BTN3A3, PCYOX1L, VAMP8, QPCT, CXCL5, FCGR1A, ABAT, LAP3, LY86, GPX7, HIPK2, CNP, CCL4L1, NUP62, CYP4F2, SERPINF1, THBD, CCL28, MAPK13, ATP1B1, PTPRN, IL12RB2, PDE6B, SLCO4C1, LIPC, KLHL6, CCL4L2, PRKAB1, CYP4F3, CRIM1, PRKG1, ST6GAL1, SLC6A16, GSTA4, KBTBD11, SNAP29, C4B, DHRS1, SRGN, FCGR3B, PPWD1, IGF2R, VCL, GSR, PRKCZ, IL24, COMT, IGFBP7, IFITM1, TUBB2A, PF4V1, CR1, MADCAM1, CD48, PDE6D, FFAR4, SLC22A31, IGFBP4, SNCA, HTR3A, PTK7, FBLN7, CD79B, APOA2, DDOST, GSTM5, NOS2, GALNS, MLYCD, KCNH8, BMP8B, CTLA4, PTGDR, GSTZ1, LEFTY1, RPS6KB2, LY75, FPR2, CACNA1E, GGT7, NUAK2, CSNK1E, RNPEP, TXNRD2, KCNG2, SENP6, THBS2, ABL2, DHRS4, CYB5D2, CD1B, GPR18, TNFSF10, ITIH4, TESK2, C1R, CPM, DYRK4, PCSK7, SERPINA1, PTPRB, BICD1, TF, TNFSF12, SIRT1, FPR1, PDE8A, AKR1B1, STK17A, CALM3, ANKK1, DUT, PIGK, DSTYK, VPREB1, PTGFR, PIK3C2B, ITGAM, C5AR1, CSNK1G2, CDK10, GAK, CYP21A2, H1-2, C1QB, LRRC4, PRR29, ADGRG3, BACE1, CELA1, TCN1, IL6ST, CTSG, EPHA4, FLT3, DGAT1, ATRN, GBA1, GPX2, KBTBD2, CTSZ, MUC1, APP, CHST8, SLC12A2, ITGB7, SCG5, TG, MMP25, CYTL1, HDAC11, TCN2, KCNE1, UHMK1, CD1A, GYPC, RRM1, AKR1C2, ATP2A3, TRPV4, TNFRSF25, OXER1, ODC1, CD96, CYB5R3, SULT1B1, ITGA5, ADAMTSL4, BRD3, FCER1A, PCSK5, TGFBR1, COL4A3, CASP6, H3-3B, RECQL, CCND2, CES1, TM2D1, PIM3, OXSR1, IL17RB, THBS1, KCNK7, KIR2DL3, P2RY2, MCL1, KLHL3, CD164L2, TXK, RAMP3, CACNA2D4, ABCC1, VSIG2, LEP, PIK3IP1, DPYD, SIRPA, PZP, PSEN1, STK10, HCAR3, CALU, WNT10B, P2RX7, IKBKE, GYPE, PTP4A1, TNFSF4, TLR10, TNKS2, ANG, IL15, ORM1, CLEC4C, ENTPD6, PIGT, ANGPT1, NEK3, GPR183, CAPN2, MFNG, TAS1R3, ADA2, GGCX, NLRP3, SELPLG, C4BPA, NFKBIA, ADAM9, ICOS, ALOX12, FXYD2, FBLN5, CATSPER2, LTBR, IL2RB, GPR42, DMPK, ESR2, PTGS1, NOTCH2, TRPM6, STK24, PLA2G4A, PSMG3, BTD, CCL3L3, LMTK2, DKK3, FCRLA, CYP2E1, TNFRSF9, SSR1, COQ8A, GSTM1, ACVR2A, RPS6KA2, LILRB2, SLC29A1, ORM2, NID1, MAPK9, NPC1, GSTM4, JAK2, HSD17B7, PRKG2, RPN1, CCL23, IMPA2, COL7A1, CBR1, CXCL10, EPAS1, RYK, PLXNC1, NUCB1, CTSS, TMEM123, CASP2, LCAT, PI3, PGF, SLC22A16, TPCN2, ERBB2, PIN1, SULT1A1, TPO, DAPK1, VCP, HP, PSMA2, PRKCA, DHRS13, ABCA13, EIF2AK2, PIK3CG, ADGRE2, HSD17B11, MAP2K5, CHRNA10, EFEMP2, BCL2A1, GPD2, PKN1, CNTNAP3, HRAS, PGGT1B, SDC2, ENPP1, CAPNS1, MPZL3, ITPR1, NEK9, LRRK2, NAAA, ITPR3, PLGLB2, SECTM1, SYK, LRRN3, TLK1, KMO, KBTBD7, PSMB9, NEGR1, CPXM1, ITGB2, METAP1, CAPN1, MARK4, ICAM2, ABCB4, CD5, MGST2, CCNB1, TRPM4, CD63, ABCG1, ULK3, DST, FOLR3, EDAR, TYK2, TNK2, HTRA3, EMILIN2, TGFB3, FCRL2, CCL3L1, MATK, TBK1, CCDC3, C1QA, CXCL6, PLD2, KCNH2, CLCN3, FOS, ADAM28, PAK1, CHL1, PRB3, SERPINF2, CALM2, FKBP1B, IL33R, CD27, PLBD2, FLT1, KCNJ15, MAPK8, SRPK1, BTLA, KLRC2, CXCR1, ABCA2, SCNN1A, C3, TUBA1B, TEX101, EP300, C4BPB, C6orf120, CSK, TM4SF1, IL1R1, MAP3K8, CD58, BRPF3, HAPLN3, MAP2K1, GMNN, BPI, ENG, EPHB3, FER, CCRL2, KYNU, EPHX1, CCND1, TOP2B, DPEP2, GABBR1, WFIKKN1, LILRA5, EPHB4, NAXE, ENC1, FAM3B, ITGA4, TLR5, PRMT3, LIMK1, SERPINB2, SRC, KCNK13, CD1D, SPACA3, CD302, LMTK1, SPARC, SLC5A6, PASK, PARM1, LPAR5, SCARB1, GSTK1, IRAK3, DPP9, FCGR2B, SEMA3C, METAP2, ACP5, H4C12, RASGRP3, CSF1R, P2RX4, S100A13, EPHX2, KCNA6, TUB, STK38L, ITGA1, CPAMD8, IFNAR1, GALNT2, CD55, PPIE, ABCB1, MGP, F7, CRHR2, FFAR3, GSK3B, CYP24A1, VASH1, HTRA1, TNFRSF8, FSTL4, TNFRSF13C, IFNGR1, DHRS3, HDAC7, OXTR, FARS2, GPR55, H4C8, ACP1, XCL2, NRP1, KCNK6, GRIK1, KCNC3, SPON2, IL6, TRPV2, CD6, HLA-C, PGLYRP1, VRK2, MERTK, CD22, GPR162, PODN, ECE1, PDGFB, BMP6, SLC18A1, KCNJ2, SLC12A1, KLK1, AKR1C1, ROCK2, SIK1, GPA33, F11R, PTGER4, SLC1A3, BLK, EGFL8, PLIN2, PDE7A, CD68, DNASE1L3, NQO1, KLHL9, SLC12A9, CATSPER1, MYLK4, LARS1, PRLR, STK32B, PARP2, IL10, ADORA2A, CORIN, LMAN1, MMP14, CD70, CACNG6, LY96, H4C16, TNFRSF1B, KCNJ10, ADGRL1, PTGIR, MMRN2, MAP3K9, TUBB, CTSD, LAMP3, CBLN3, TNFRSF11A, FKRP, IVNS1ABP, CPA5, ABHD12, KCNMA1, CD244, LEAP2, IGFBP6, HIF1A, MMP24, CD200R1, MMEL1, GUCY2C, FAAH, FASLG, RYR2, BACE2, F2RL3, PIK3R1, SFTPB, ALDH16A1, PSMB3, UGT2B11, VCAN, SMN2, ICOSLG, TFF3, KCNB1, MST1, NPPA, CRISP3, ELOVL6, IFNAR2, CD38, CCR9, A2M, HABP4, PTPRS, GLB1, VRK1, PLOD1, DRD4, PLEK, MARK3, LTBP4, SLC5A11, MYDGF, RRM2B, FASN, MASTL, CASP3, VWF, SERPINB10, STYK1, PKD2L1, CKLF, ACP3, FES, GNAS, TOP1MT, FCRL3, COCH, CELSR1, MAP3K6, GPR141, ACP2, RIPK4, SGK1, GLUL, NOD2, ENPP3, RANBP2, DHRS4L2, AURKB, VAMP2, IK, PDE3B, GSTO1, ADORA3, ST3GAL3, CR2, CCL5, SFTPD, LCN2, CD1C, GPR146, ICAM3, ADAMTS2, MINK1, XCL1, ACVR1, CDH2, CACNA2D3, CRISP2, AMD1, CLCF1, CYP51A1, P2RY14, BMP8A, ADA, GPR84, CD84, TNFSF14, CDK9, NR1D1, KLHL27, FAM20A, CRTAM, MAP2K4, SLC12A4, CTSC, OVGP1, PTPRA, CPT2, GSS, ERP44, PDE5A, TRPM7, AOAH, FAM20C, PEAK1, NFKB1, PDCD1LG2, CYP2R1, TNKS, DHRS9, SMG1, ABCA1, SLAMF7, NCSTN, PIM1, RIPK1, ITGAX, SIRPB1, TNFRSF1A, NMB, IRAK4, TARS1, RIOK1, PROS1, SMPD2, TPMT, F2R, SCGB3A1, TK2, TUBB2B, TLR3, NR1H3, MANF, ADM2, P2RX1, GZMB, MIF, MRGPRE, DHFR, HMGCR, ACTN1, PPOX, CEL, COL9A2, RCE1, ADAMTS5, SNAP23, SCPEP1, KCNK17, CCR4, WNT5B, SIRT3, SLC1A7, S1PR3, HSPA5, KCNH3, MAK, ATF1, TSSK6, KLHL5, STK38, HIPK3, LAMB2, MAP3K7, JUN, GGH, PREP, PRG4, CD81, HS3ST1, EGF, ADAMTS1, PIK3C3, NCEH1, NTSR1, FGL2, NEK11, APOL1, STK33, LSS, UTS2, CD177, NCR1, PINK1, TTL, TIMP2, CCN2, CA4, TPBG, DBH, COL6A3, PPIL1, HLA-DRB1, GPR160, PPARA, GCLC, MMRN1, CYP4F12, ACKR1, P2RX6, KIR2DL1, TMEM9B, EDN1, TPP1, BIRC5, S100B, MAST3, PRKCSH, CDK11A, NQO2, SRD5A3, IL4, PPIL2, SCN2B, STK17B, HSP90AA1, DEAF1, TNFRSF4, EPHB1, IL32, CD8A, STK35, KDM1B, LYPD5, MFGE8, WNT7A, TSPEAR, MVD, PTGDR2, COQ8B, UTP11, WDR1, DAGLA, REV3L, CCR3, C1RL, CDH13, TNFRSF10B, ITGAL, FSTL3, CD3E, SIGLEC7, RNASE6, UGT8, SMAD3, PIK3CA, NMUR1, MMP28, SMPDL3A, SIGLEC6, IL10RA, CHST2, PPIL3, METRN, TPSAB1
